Gene lists read by software from the paper's tables and supplementary files (Rummagene). Names were converted to human gene symbols, whatever the organism studied; row order is not kept.

Genes (6): HERC2, OCA2, SLC45A2, MC1R, IRF4, ASIP
Column: 439_2015_1559_MOESM5_ESM.xlsx-TS2-Unnamed_1
Caption: Supplementary material 5: Supplementary Tables from Table S1 to Table S9. (XLSX 142 kb)

Genes (21): GSS, EIF6, EDEM2, RALY, ACSS2, EIF2S2, PROCR, UQCC1, PIGU, SACK1C, TP53INP2, MYH7B, AHCY, MMP24, ASIP, GGT7, DYNLRB1, NCOA6, TRPC4AP, MAP1LC3A, ITCH
Column: 439_2015_1559_MOESM5_ESM.xlsx-TS6-Table_S6_Transcription_analyses_of_the_22_genes_at_20q11_22_in_human_skin_melanocytic_cell_lines; 439_2015_1559_MOESM5_ESM.xlsx-TS7-Table_S7_Transcription_analyses_of_the_22_genes_at_20q11_22_in_skin_epidermal_samples
Caption: Supplementary material 5: Supplementary Tables from Table S1 to Table S9. (XLSX 142 kb)

Genes (22): UQCC1, ACSS2, MYH7B, PROCR, TP53INP2, RALY, ITCH, TRPC4AP, MAP1LC3A, AHCY, PIGU, DYNLRB1, EIF2S2, ASIP, NCOA6, SACK1C, GGT7, MMP24, MMP24OS, EIF6, GSS, EDEM2
Column: 439_2015_1559_MOESM5_ESM.xlsx-TS8-Table_S8_Association_between_the_transcription_levels_of_22_genes_and_rs1885120_genotypes_at_20q11_22; 439_2015_1559_MOESM5_ESM.xlsx-TS9-Table_S9_Results_of_the_MuTHer-eQTL_analysis; 439_2015_Article_1559.nxml--Unnamed_0
Caption: Supplementary material 5: Supplementary Tables from Table S1 to Table S9. (XLSX 142 kb)

Paper: PMC4495261
